Gene lists read by software from the paper's tables and supplementary files (Rummagene). Names were converted to human gene symbols, whatever the organism studied; row order is not kept.

Genes (272): ABAT ABCC3 ABLIM3 ACER2 ACOX1 ACSF2 ACSL5 ACSM6 ADGRG6 AHNAK2 AK4 AKR1B10 ALDH3B1 ALOX5 ALPP AMIGO2 ANKRD65 ANXA9 APOBEC3G APOL4 ARHGEF4 ARL14 ATP1A4 B3GNT3 BARX2 BATF BCAS1 BCAT2 BHLHE41 BHMT BMP3 BNC1 C6orf141 CAB39L CALML3 CALML5 CAMK2N1 CAPN5 CAPS CARD11 CASQ1 CCL17 CCNA1 CCR7 CD96 CEBPA CEMIP2 CGN CLCA2 CLDN23 CLEC12A CNGA1 COXFA4L2 CRIM1 CROT CST6 CTSE CTSH CTSS CTSW CYB5A CYP11A1 CYP1A1 CYP24A1 CYP2J2 CYP4F22 DAPK1 DENND2D DHRS2 DLX5 DMBX1 DSC2 DSG3 DTX4 DUSP9 EDARADD EPB41L1 EPS8 ERBB2 ERLN ERP27 EVX1 FAM174B FBLN1 FBP1 FBXO27 FCRLB FGD3 FGFBP1 FGFR2 FLRT3 GABBR2 GABRP GALM GALNT1 GAP43 GATA2 GATA3 GBP6 GCNT4 GJD3 GKN1 GOLT1A GPR153 GPR160 GPR78 GSDMB HCAR1 HID1 HLA-DOA HOXA13 HOXD13 HR HS6ST2 HSD17B14 HSH2D IDH1 IGFBP3 IKZF3 IL36G IL36RN INA IRAG2 ITGB6 KCNJ15 KCNN4 KCTD15 KISS1 KLHDC7A KLK10 KLK11 KLK13 KLK14 KRT1 KRT16 KRT31 KRT6B KRT6C KRT7 KRT75 KRT8 KRTDAP LCE3D LGALS7B LYPD6B MSN MSX2 MYCL MYLIP NEDD9 OLR1 P2RY1 PALM3 PCED1B PCSK9 PGF PGLYRP3 PI3 PIK3IP1 PITX1 PLA2G2F PLCD1 PLEKHF1 PLEKHG6 PLPP1 PM20D1 PNMT POU5F1 PPARG PPP2R2C PRR15 PSCA PTGER4 PTGES PTGS2 PTPRR PTPRZ1 PYGL QPCT RAB15 RAB20 RBBP8NL RBP1 RGL3 RHBDL2 RHCG RHOU RNF128 RNF223 S100A4 S100A5 SBSN SCCPDH SCEL SCNN1G SCUBE2 SDR16C5 SELL SEMA5A SEMA7A SERINC2 SERPINB13 SERPINB2 SIGLEC15 SKAP1 SLC16A5 SLC29A3 SLC2A10 SLC2A6 SLC30A2 SLC44A3 SLC6A14 SMIM5 SNCG SNX31 SORL1 SOX7 SPAG4 SPRR1B SPRR2A SPRR2D SPRR2E SPRR2F SPRR2G SRMS ST3GAL5 SULT2A1 SUSD1 SYT8 SYTL5 TBX2 TBX3 TBX6 TGM1 TH TINAGL1 TM4SF1 TMC4 TMEM184A TMEM40 TMEM97 TMPRSS11D TMPRSS2 TMT1A TNFAIP2 TNFRSF21 TNFSF15 TNNC1 TNNI2 TNS3 TRIM7 TRNP1 TSPAN15 UBXN10 UCP2 UGT1A1 UGT8 UNC13D UPK1B UPK2 UPK3A UPK3B VGLL1 VGLL3 VIPR1 VSIG2 VSNL1 ZNF486 ZNF488 ZNF737 ZNF853 ZNF880
Column: 12935_2025_3851_MOESM4_ESM.xls-LINC00525-diff-id

Genes (65): ABLIM3 ACER2 ACSM6 ADGRG6 AHNAK2 AK4 ALPP ARHGEF4 BARX2 BHMT BNC1 CLCA2 CRIM1 CST6 CYP24A1 DHRS2 DSC2 DSG3 EPS8 ERP27 FGFBP1 FGFR2 FLRT3 GABRP GALNT1 GBP6 GPR153 HLA-DOA HOXA13 IL36RN INA ITGB6 KCTD15 KLK10 MSN NEDD9 OLR1 P2RY1 PGLYRP3 PI3 PLA2G2F PNMT PTGES PTGS2 PYGL RHCG S100A4 S100A5 SCEL SCNN1G SERPINB13 SERPINB2 SLC2A10 SNX31 SOX7 SPRR2G SUSD1 TBX2 TGM1 TH TM4SF1 TNS3 UNC13D VGLL3 VSNL1
Column: 12935_2025_3851_MOESM4_ESM.xls-interGeneExp-id

Paper: PMC12172227
